Paper: PMC9856280
Source: Rummagene, which extracts columns of genes from supplementary tables. Genes are given as human symbols even where the study used another organism, and not in the table's order.

Column: cells-12-00245.nxml--Gene
Caption: 6 were novel susceptibility loci for AD, 4 for PD and 12 for MDD (**Table 4**)  Gene enrichment overlap of (a) AD, (b) PD and (c) MDD with platelet parametersGeneAC005779.2AC006126.3CD2APCKMEHD3EXOC3L2KLC3L47234.1MARK4PVRADAMTS4AL590714.1APOA2B4GALT3DEDDNDUFS2TOMM40LGEMIN7GATSAZGP1PILRABLOC1S3PPP1R37PVRL2APOC1APOEGPC2PVRIGSLC24A4STAG3TOMM40IGSF23PICALMWNT3AC008498.1SPPL2CARHGAP27CRHR1MAPTELOVL7ERCC8SMIM15PLEKHM1KANSL1NSFNDUFAF2STHSRCAPOR2J3TRIM27OR5V1C11orf31OR2B3NRD1OR12D3HIST1H2BKOR2J1OR2W1HIST1H4KHIST1H2AKMARK3TRMT61AHIST1H3B
Genes (10): SLC26A1 EPPK1 HSPH1 TTLL1 ZNF689 PACSIN2 TRMT61A PIF1 TPM4 EFNA3

Column: cells-12-00245.nxml--a
Genes (41): TRMT61A OR2B6 CTF1 NDUFS2 ERCC8 OR12D3 VKORC1 ZNF668 ZNF688 ZNF165 DPM3 PRSS36 DEDD FBXL19 SLC26A1 ZNF35 ZBED11 OR2B3 DLST ZNF660 ADAM15 ZNF197 BTN3A3 KLC3 BTN2A2 RHOBTB1 OR2J1 NCOR1 B4GALT3 SMIM15 RBM4B PVRIG FIMP1 ITGB6 OR2W1 HMGN4 SRCAP PRSS8 TLCD3B RBM14-RBM4 TRIM27

Column: cells-12-00245.nxml--Unnamed_2
Genes (15): B4GALT3 PPP1R37 PACSIN2 MAPT LRCH1 EHD3 ITGB5 APOC1 EIF3L CRHR1 KALRN TOMM40 HIP1R EXOC3L2 NECTIN2

Column: cells-12-00245.nxml--Unnamed_1
Genes (57): APOE KLC3 AZGP1 NDUFAF2 NSF EXOC3L2 TOMM40 IGSF23 CKM MARK3 KANSL1 NECTIN2 OR2B3 H2BC12 NDUFS2 PILRA APOA2 OR12D3 SELENOH PPP1R37 BLOC1S3 NRDC TRMT61A APOC1 OR2J3 ADAMTS4 PVR OR2J1 EHD3 TOMM40L DEDD SLC24A4 MAPT OR2W1 H4C12 SRCAP MARK4 GEMIN7 ELOVL7 STH SPPL2C B4GALT3 SMIM15 PLEKHM1 ARHGAP27 GPC2 WNT3 H3C2 TRIM27 PVRIG CD2AP STAG3 CRHR1 ERCC8 PICALM H2AC15 OR5V1
